Gene lists read by software from the paper's tables and supplementary files (Rummagene). Names were converted to human gene symbols, whatever the organism studied; row order is not kept.

Genes (10): ATR, AURKA, BUB1, CHEK1, GCNT2, MTA1, MYH11, NR3C1, RAD54B, TTK
Column: 1471-2105-9-283.nxml--Symbol
Caption: 4 colorectal cancer related genes and 9 cancer related genes are summarized in Table **2**  Summarization of cancer related genes selected from a combined data set CHEK1AURKARAD54BBUB1MTA1GCNT2NR3C1TTKMYH11ATR

Paper: PMC2442106
